Gene lists read by software from the paper's tables and supplementary files (Rummagene). Names were converted to human gene symbols, whatever the organism studied; row order is not kept.

Genes (8): TCEAL1, EXOSC10, EXOSC2, PRDX6, EXOSC6, EXOSC1, TPPP3, CENPV
Column: 1471-2407-10-614.nxml--MB_samples_ID
Caption: We used 14 primary medulloblastomas (Tables 1 and **2**)  Promoter methylation and expression correlation of Cyclin D2 and PTCH1 gene in medulloblastoma samplesp3p4p7p10p11p13p14p17p20p21p29p30p23p52

Paper: PMC2989332
